Paper: PMC9847511 (part 4 of 4)
Gene lists read by software from the paper's tables and supplementary files (Rummagene). Names were converted to human gene symbols, whatever the organism studied; row order is not kept.

Column: Table3.XLSX-Arkusz1-Unnamed_13
Caption: Click here for additional data file
Genes (30): ACOX3, BCORL1, C15orf62, CALML3, CBX7, CREM, CRK, DKK3, DLL1, ESRRA, FGFR2, FRY, GIPC3, GYPC, HS6ST2, ITGA11, KLHL29, LGALSL, PABPC1, PABPC3, PLCH1, PROZ, RAB14, RAC1, RAP2C, SLC11A2, TRDN, ZBTB46, ZNF135, ZNF16
